Source: Rummagene, which extracts columns of genes from supplementary tables. Genes are given as human symbols even where the study used another organism, and not in the table's order.

Genes (1514): SNRPE, SHMT2, PPA1, RPS2, ADRM1, C8orf33, DCXR, DDX1, ELOC, TIMM23, RCN1, TMED10, SCFD1, BAG3, NOSIP, NDUFS8, GMPS, SNX6, CLPX, ATP5IF1, DNM1L, ARMCX3, RDH14, RPL35A, YWHAE, ANXA6, CTCF, PSME3, PNN, SH3GLB1, RPL37, MRPL21, ATP5PO, DNAJB11, TRIM28, ATP5F1B, CHCHD3, MPI, PSMA6, GOT1, HNRNPA0, PPIL4, RPS12, KRT5, PDCD2L, GPS1, GPN1, GID8, HDLBP, ACTN1, SFXN3, RANGAP1, NKRF, RPL4, UQCRC2, SEC23IP, KRT10, RPS15, IPO8, PSMC2, NUP62, LARP4, NDUFS3, USP14, AP2M1, RAC1, PKN2, MPHOSPH6, GINS3, INPP5F, THOC3, MRE11, TK1, MTHFD1L, GSPT2, HTT, COPS8, DCTN1, TXNL1, HNRNPR, HSPA4, HDDC2, RBM17, RNPS1, CS, ALDH1B1, SPCS2, RPL26L1, SF3B4, SRPRB, BAG5, IDI1, SRP14, DACH1, SPCS3, DUT, EFHD1, WDR77, SEC23B, PELO, RUVBL2, LYPLA2, ACIN1, SORD, SDHA, HNRNPH3, YWHAG, EIF4G2, RPL8, EIF5, RAB10, NDUFS1, MRPS9, PM20D2, STAM, CA2, AASDHPPT, PRPF19, PCBP1, SRSF7, UPF3B, CBS, PGD, ELAVL1, ILK, TOMM34, FLNB, TFAM, COX7A2, OTUB1, HNRNPD, ATAD3A, SUPT16H, ABCF2, U2AF2, NCBP1, LRPPRC, MYG1, DDRGK1, STOML2, CHMP5, MRPL3, PSMD6, RTRAF, NCAPD2, TBL2, PUF60, RRP15, MED1, NOB1, PSMA5, RPF1, RELA, RPS21, RPL38, CCNT1, ACACA, PRDX1, LONP1, NSUN2, CCNK, MAT2A, ALDH2, FOXK1, XAB2, STK3, CSDE1, TSN, MRPL47, TAGLN2, RCN2, MCMBP, VAMP7, CLTC, SF3B2, KRT2, VIM, NDUFB1, CTBP1, FMR1, TRIM25, UPF1, HNRNPK, EWSR1, ZPR1, EIF3F, OLA1, RPS6KA1, EIF3K, RHOA, RPL15, RANBP1, SBDS, KTN1, NAP1L4, SNRPF, ALKBH5, HSD17B10, DDX39B, POLR1A, TMX2, ANAPC7, USP5, RPL35, PCBP2, COX6C, QKI, UBA1, MRPL17, GRSF1, KPNA2, GCG, TOMM40, ARL2, CSTB, COPS4, GTPBP1, ILF3, TIMM50, PPP6C, PRPSAP2, P4HA2, AMOT, SRP72, RPL11, MRPS27, APPL1, SEC24C, ARF4, DNAJC9, NTPCR, DNAJC2, PRDX5, GORASP2, STAU1, ARPC5, TPP1, NAA25, RPL28, STIP1, RPL7, HLTF, MSH2, MYLK, PTCD3, UBE2O, ATP5F1C, SEC13, SRP9, CISD2, VCL, U2AF1, TARS1, ACTR2, RPS7, FUBP3, RPL9, PHB2, XPOT, DDX20, EIF4H, PNP, INTS3, NAE1, PSMC4, PAPSS1, DIS3, SPR, TMCO1, PPIB, LMAN2, RPL34, SEC22B, HADH, COPS3, UMPS, AHNAK, AIMP1, AP3M1, HYOU1, EFHD2, UBE2M, EXOSC9, HSPA8, TUBB3, AFDN, SH3GL1, EEF1B2, TMED9, GCN1, MDH1, NFKB1, XRCC5, OGDH, GOLGA2, ACADM, PRDX3, XPO1, PCCB, PKM, FKBP4, KCTD12, GRHPR, REEP5, UBL5, SNRNP200, RPS25, SFN, NARS1, RTTN, CCT3, PACSIN2, PHF5A, PDCD4, LRRC47, NOLC1, STT3A, DLST, NDUFA6, RPS19, SPAG9, SNRPD3, NUCB1, CPOX, RPS9, AIMP2, HPRT1, PPP2R2A, KIF11, CKAP4, MRPL19, ATP6V1H, CPVL, MCM7, DARS1, BOLA2, IRF2BP1, NDUFA8, IMPA1, HSBP1, PRMT1, DNAJA1, RAC3, GRB2, FIP1L1, HK2, MYL6, BLVRA, CYRIB, RFC4, SERBP1, UBXN1, MED15, CARHSP1, ILF2, LDHB, ALDH16A1, DKC1, NEDD8, DDX5, VAPB, PABPC4, SFT2D2, SLC25A1, HSPD1, PDCD5, SCAMP1, MRPS18B, GALNT2, HSP90AB1, DDX17, NDUFA13, FDPS, RCC2, PQBP1, RAB8A, GSTK1, PFKL, SNRPB2, UGDH, TMX1, KARS1, HACD3, CARS1, MYBBP1A, COXFA4, PSMD12, AK2, OAT, POLDIP2, DNMT1, SND1, HTATSF1, FASN, TYMS, SLC3A2, ALDH7A1, LAP3, PFKM, NONO, TPM2, SNX3, KRT9, RFC1, AGL, HMOX2, RAB7A, DNAH9, TMEM109, STX12, RPRD1B, CDK4, TFCP2, MRPL20, HNRNPM, RPL22L1, SNW1, RNF214, CLTA, HIGD2A, TFG, COPS5, NUTF2, ACAA2, PPP1CC, HUWE1, UBAP2L, RFC2, H1-4, DFFA, NUCLEOLIN, TM9SF4, CNN3, BCCIP, ATAD3B, PSMD2, RPL26, POLD1, ETFB, GOT2, RPL19, RACK1, P4HB, DYNC1H1, ABHD14B, DDX50, EIF3J, ATP5MK, PPEF1, USP10, PA2G4, VAPA, SUGT1, PDIA6, MTCH2, CLASP1, SEC31A, OGT, GULP1, GART, PGK1, RPS24, MPST, RPLP1, FARSB, NSDHL, SNX2, GLRX3, CLINT1, SNAPIN, TCEA1, CKB, RNPEP, IRS4, NUBP2, EPRS1, IGF2BP1, NANS, USP19, DLD, SSBP1, YBX1, DNAJB13, CAP1, PHAX, MIF, REPS1, FARSA, HSD17B12, ATP5F1D, COPZ1, ABHD11, MRPS34, TOMM20, CEP120, DDB1, CARM1, MRPL39, IDE, RRBP1, HGS, DCTPP1, RBBP7, GLMN, G3BP1, TSR1, FASTKD4, TXLNA, RPS27, MTA2, SRP68, TPT1, KHSRP, RUVBL1, PRPSAP1, EIF3M, PFKP, RPN2, CCAR2, NELFA, PLCG1, EMD, UBR4, PPP1R8, STRN3, ACTR1A, PPAT, PRAF2, CDK9, STXBP3, BAG2, AARS2, MCM5, COX7C, DNM2, PPP1R10, EIF5B, CCDC47, MAPK1IP1L, RPLP2, MRPL23, HSPB1, PMPCA, MTX1, ATP5F1A, PSMB2, RPL6, PSMA4, EXOSC2, SUPT5H, RPS5, RIOK1, PREP, NIBAN2, HAT1, UBA3, MYO3B, CACYBP, CALU, PDCD6IP, DDX6, SRRM1, MRPS2, CPNE1, GRPEL1, RAB2A, PSMC5, TKT, DSP, PRPF40A, CAPZB, HAX1, SLIRP, TOR1AIP2, PTBP1, HSPA9, DYNC1I2, PSMA2, SRSF3, PRPF38A, AHCY, PRKAR1A, PSMF1, EIF2S1, CDK5, COX4I1, DCTN2, EIF2B2, NDUFA5, SUB1, SNRPD2, CYP51A1, YARS2, HADHB, PIN1, AKAP12, RAD50, SLC25A13, METTL6, SPC24, PEA15, TIMM44, ATAD1, ATIC, NAP1L1, ACTN4, DHFR, WBP11, LUC7L2, SRSF1, FIS1, TNPO3, RO60, RPL5, RPS17, ARFGAP2, PICALM, ZNRD2, SF1, PCMT1, VBP1, TUBB4A, TUBB4B, POP1, YARS1, MRPS31, GLS2, MMAB, IDH1, HSP90AA1, VCP, NUP58, SACM1L, FLII, AP2A2, MARCKSL1, PSMD9, SNRPD1, SCAMP3, ATP6V1G1, EIF3B, HNRNPA3, FSCN1, FAR1, LBR, CLIC1, DCAF7, NDUFA9, RPS6, MCM6, AIP, TRIM33, LASP1, MAPRE2, TPR, HSD17B4, BIN1, YBX3, UBR2, STUB1, WARS1, CTPS1, RABL6, CUL4B, SEC24B, PODXL2, COPS2, KYAT3, RPL23A, PARP1, PCNP, DHX9, CCAR1, LTA4H, CLUH, TUBB6, PSMA1, UBA5, RPL13, PRRC2A, HDAC1, ATP5MG, MRTO4, SNTB2, CCT6A, ENO1, CCT7, TMOD3, ATP2A2, BZW1, GANAB, CCDC6, DDX21, TULP3, ZW10, CAPN2, IDH3A, AK1, AP2B1, TRMT112, ARL3, NCAPH, IFT27, MRPS25, NAA15, DRAP1, GFM1, DRG1, PRKDC, RPA3, RPS28, NAA50, NDUFB9, ERO1A, DPY30, CARNMT1, ANXA7, BSG, ATP6V1A, DDX46, CCT5, ALDH18A1, MAD2L1, CYC1, RPS14, EFTUD2, SKIC3, ARHGEF2, CDC42, HSPA14, PTMA, XRCC6, ENOPH1, PSME2, CELF1, ARPC2, ALYREF, HDAC2, GSPT1, LDHA, ELAC2, MYH9, C11orf98, PSAT1, NRDC, SRSF11, PRIM2, COX5B, MAST1, YY1, CTBP2, MRPS22, RAVER1, C1QBP, SURF4, RPL23, CTTNBP2NL, BANF1, USO1, AP3B1, PRDX2, KIF5B, POLD3, NIPSNAP1, SMCHD1, PTGES3, SCAF4, DTNA, PDXP, GSTO1, TTLL12, GLS, GMFB, EIF4A1, RPL31, FAF2, PSMD8, PSMD7, TARS2, CPSF3, DHX15, CLNS1A, MRPL1, AP1B1, SMC1A, UBAP2, DLAT, SNX5, TCP1, ATP5PD, LTV1, PIK3C2A, SLC25A11, PTPN11, CDC5L, TOMM70, PSMD14, SAMHD1, TBCB, RPS20, RBM42, YWHAQ, CHTOP, TPM4, MAP4, PFAS, CHD1L, MTCH1, PFN2, TIMM13, EPS15L1, ATP6V1E1, TPI1, PON2, MPV17, POLA2, TMEM33, XPO5, GATD3, VDAC2, PPID, OSBP, ALDOA, U2SURP, EMC1, WDR82, SCD, RBM25, NDUFB10, MDH2, TRMT1L, EPB41L2, DAP3, ZMPSTE24, COA3, EIF3D, NELFB, IPO7, CCT8, AFG3L2, SF3A1, PCBD1, UAP1, IMPDH1, PSMD1, ERP29, HNRNPU, HDHD5, GIGYF2, PUM1, PLIN3, YTHDF3, TTC1, NNT, SCAMP2, PPP2R1A, RNH1, NT5DC2, DNAJB1, OSBPL8, HK1, PSMD10, RCC1, TMPO, AGK, PTPN1, VPS45, CFL1, ZWINT, PDCD10, PYGL, AIFM1, XPO6, NLE1, RPRD1A, MLF2, IGF2BP3, GDI1, GNL3, LETM1, VPS25, WDR1, MRPS35, PARK7, UBA2, COPG2, RPS3A, VDAC1, TAF15, ASCC1, SERPINH1, PPM1G, NUP93, LRRC40, RBM3, NDUFS7, MCTS1, KATNAL2, CLPP, EIF4A3, TIAL1, TRAPPC2L, UBA6, COMMD1, NHLRC2, UFD1, EIF4G1, CDKN2A, DOCK7, SMARCE1, PSME3IP1, TALDO1, HEXIM1, CRKL, PCCA, TECR, ARPC3, EIF3I, BZW2, EIF3G, GLA, TRIP13, ITPA, SMC2, RAB21, PPME1, SYPL1, ERP44, BUB3, SYNCRIP, GSTP1, LRRC59, RPL30, FUBP1, AAAS, VAT1, PSMC6, FAM162A, DEK, PRCC, TIMM8B, MAP2K2, HSDL2, RBM12, CPSF6, HSPA5, UGGT1, PDCD6, KPNA3, AP1G1, NME1, DAZAP1, NAMPT, AHSA1, RTF1, ACO1, LMNB1, FAU, SMC4, ABRACL, GAPDH, TXNDC17, PAFAH1B2, MRPL2, TCERG1, ARFIP1, NAF1, RPS29, SLC16A1, EIF4A2, TIMM17A, BRD3, TOMM22, DPH2, SPTAN1, SNRNP70, CTTN, RPL7A, PHGDH, LARS2, NT5DC1, VASP, ERH, EDC3, TUFM, IDH3G, OXSR1, CCT2, SF3B3, FANCI, MRI1, HECTD1, CDC73, EMC2, COPA, H4C1, IDH3B, KPNB1, ATXN2L, NCOR2, MTHFD1, RPS18, IPO9, ABI1, QRICH1, MAVS, NUP54, TOMM5, LYAR, CCDC51, UBE2Q1, HNRNPDL, NIF3L1, ACLY, NEK9, ECI1, MTREX, HCFC1, RPL12, SLC4A1AP, MCCC2, DHX16, PHF6, CSTF2, USP7, DIDO1, PSMC1, SLK, GEMIN7, G3BP2, ETF1, CTNNB1, GNL1, MAZ, ATP1B3, HSPH1, CKAP5, NPEPPS, MSH6, PDIA4, AP2A1, CAPZA1, THOC5, RPS8, DENND6A, NTMT1, GAPVD1, NMT1, CDK2AP1, DPM1, CNOT4, COPS6, ETFA, MRPL50, EIF2B1, ESD, EIF3E, SMARCAD1, TRMT44, AARS1, NAA10, FERMT2, PYCR1, TLN1, HNRNPUL1, RPL10, HNRNPL, RPL18A, SNAP29, NCAPG, CNDP2, FTO, SRI, LARP1, UBXN4, CTNNBL1, SNX1, COMMD9, ELOB, TPD52L2, EIF4E, PGM3, PRKAR2A, FAF1, CLN6, GINS2, KRT1, NDUFB3, PSMD3, NASP, PC, YWHAH, PDLIM1, UBE4A, PPIH, ACAT1, ZYX, GPHN, LSM3, ACOT7, VDAC3, PAPSS2, VPS29, HMBS, MRPS5, TPD52L1, GLO1, PGRMC2, SF3B6, ARHGDIA, CCT4, HMGCS1, TFRC, GSTM2, HNRNPA2B1, PPA2, CERS2, SRRT, YTHDF2, COPB1, UBE2L3, GRWD1, HDGFL2, STRAP, PGM1, MYH10, CTSD, RAN, PRPS2, PFDN6, UBXN7, MSI2, MTHFD2, BYSL, SASS6, PYCR2, EDC4, RBM39, NDUFA10, NIPSNAP2, MARCKS, ALDH1L2, PDE12, CD2BP2, SRRM2, ATP5ME, VRK1, GCLM, NSF, UTS2, JAGN1, TXNDC5, TMED5, NUP155, RPL10A, DIAPH1, RPS23, ACO2, ALDOC, LANCL1, AKAP1, COPG1, CALD1, PRPS1, RPL32, RSU1, ATP5PB, NUP210, XPNPEP1, TRIM4, CRTC1, RPS13, RARS1, IARS1, MRPS28, EEF1D, GMPPB, IRF2BP2, RBBP4, PDHA1, USP39, RPA2, SMC3, DDOST, VTA1, CALR, API5, LUC7L, FEN1, GTF2I, ZNF598, SLC25A24, CLCC1, CUL1, MED23, PHB1, AGFG1, ARPC1A, SLC25A3, TMED2, TNPO1, LRWD1, RTCB, THOC2, G6PD, RPS11, SAE1, NUDC, SDR39U1, DARS2, DHX29, CHMP2B, PHPT1, VPS4B, HS2ST1, RPS4X, CAPRIN1, FLNA, CHTF8, EIF2S2, UQCR10, GPI, BRD2, SREK1, CAD, RBMX, IDH2, RPL27A, RDH11, IMPDH2, PMPCB, TRAP1, PRRC1, ASNS, PRRC2C, RPS27L, TXLNG, PCNA, PPP2R1B, MLH3, RPL27, PRDX6, STMN2, CDC37, CIAO1, RPN1, PPP2R5D, POLR2E, XRCC1, CCNB1, STT3B, ARL6IP5, SEC61B, PAFAH1B3, PLAA, ACTR3, CAPNS1, BCAP31, ARL1, HNRNPAB, GDI2, IQGAP1, CNGB3, GLUL, ACBD3, CYB5R3, SLC12A2, MCM4, DDX39A, RPL14, SEC63, NDRG3, SYAP1, TUBB, GTF3C5, SFPQ, LRBA, UCHL5, PDIA3, STMN1, GAK, B4GAT1, LMNB2, PRMT5, HNRNPF, SSRP1, NDUFAF4, ELP1, VPS35, SSR3, LIG3, RPS16, PEF1, SPART, IGF2BP2, ALDH9A1, NPM1, ADSS2, HADHA, LMAN1, WDR18, EIF3H, DHX30, COPB2, CSE1L, SFXN1, ANXA5, UNC45A, SPTBN1, MED4, TBC1D4, COX5A, RAB14, ABCD3, KHDRBS1, PREB, SRP54, SUCLG2, PGRMC1, NDUFV1, AKR1B1, DCPH1, ADSL, EIF3A, RNASEH2C, PDS5A, UBE2K, NFKBIB, MAGED2, PSMA3, ACP1, CSNK2A2, SRPRA, MAT2B, PGM2, MAPRE1, KHDC4, CLASP2, PDK3, DNAJC19, SSR4, POR, RPL21, BLMH, YWHAZ, PSMD13, RPS15A, MSI1, XRN2, ACAT2, CASC3, USP15, IARS2, PRMT3, AGPS, PPM1A, SF3B1, HSP90B1, ZNF207, PGP, DSTN, PFN1, ATP1A1, RPL37A, SCAF8, NUBPL, CSRP2, VARS1, H1-2, UQCRC1, MTAP, SDHB, PAICS, CPSF7, RECQL, DENR, PRKCSH, ANP32B, HSPBP1, PGAM5, ADH5, CPNE3, EIF6, TSFM, SH3GLB2, RPL29, HSD17B11, SSB, DYNC1LI1, DNAJA2, PMVK, PABPN1, SHROOM3, DNAAF5, PDHB, CNOT3, SSR1, CTNNAL1, LUC7L3, HMGB2, RPL3, PPP1R12A, RPSA, HSPA4L, TBCE, RPL24, AK4, RRM1, IMMT, PSMD11, AURKA, RFK, CANX, ANP32E, RAB1A, CRYZ, PPP6R3, NUP153, CNOT1, SRM, MRPS6, CAPN1, OSTF1, EIF4B, SF3A3, FUS, EIF4E2, PFDN2, UBE2I, MCM3, SEC23A, SUCLG1, AKR1A1, FHL1, MAP1S, APRT, MRPL12, ABCF1, KIF2A, WDR26, ARCN1, EXOC2, TOLLIP, PLS3, CIRBP, THRAP3, MATR3, LARS1, SLC1A5, ECHS1, NDUFS2, SDF2L1, EML4, SLC25A5, ATXN10, FBL, MRPS23, TCOF1, MCM2, BRD4, ENAH, PRPF8, EEF1G, MICU1, CHORDC1, POLR2C, APEX1, EEF2, RPA1, MT-CO2, ANXA11, NAPA, CMPK1, ABCE1, DDX42, LYPLA1, RPL36, ZC3H15, BCLAF1, RPL22, PGAM1, RPS3, PSMD4, YWHAB, ESYT1, PSPC1, HEATR3, IPO5, NUDT21, IPO4, MBD3, ASPH, SNRPC, UCHL1, RBM26, WDR11, COPE, TTC4, CAND1, ATG3, PSMC3, SNRPA1, PPP1CB, PPIA, FH, SMAP2, EIF3L, TXN, RPL18, SRPK1, DBNL, DNAJC7, TARDBP, SF3A2
Column: pcbi.1007578.s006.xlsx-raw_data-Gene_names; pcbi.1007578.s006.xlsx-cleaned_data-Gene_names
Caption: Mass-spec data for the MST2 kinase assay (an xlsx file; c.f. https://doi.org/10.6084/m9.figshare.12200675.v1).(XLSX)  Click here for additional data file

Genes (190): DAP3, PLIN3, GOT2, INPP5F, DCTN1, PTCD3, ABCD3, COPB2, DDX6, PPP1R8, RNASEH2C, POLDIP2, SPCS2, RAC3, PDK3, AK4, EFTUD2, GTPBP1, IDH3B, NDUFB9, AP2M1, THOC5, EIF4B, HLTF, TMED2, GINS2, UQCR10, NDUFA13, PPIH, U2SURP, XPOT, ERP44, KRT10, HDHD5, HDLBP, TBCB, PFDN6, SCAF8, SUCLG2, HNRNPR, RNPS1, VAPB, SLC25A24, UBE2Q1, METTL6, EIF4E, LMAN1, ARPC3, GSTK1, SF3A1, IPO4, HAX1, COPG2, MLH3, PEA15, CSNK2A2, PFKL, SNAPIN, SMCHD1, MRPL23, PGM1, PPME1, SLC12A2, RAB1A, UBE2O, LANCL1, STK3, CTCF, NUTF2, LTV1, NEK9, HTATSF1, EDC3, PPM1G, FUS, MRPS2, CUL1, MAPRE1, VAT1, ALDH16A1, UBA6, OLA1, RFK, CNN3, TXNL1, APPL1, PSMA3, PSMD12, SRP54, UNC45A, RDH11, HAT1, HNRNPUL1, ERO1A, ACAA2, PYCR1, CCNT1, PDCD4, ALDOC, QKI, PRRC1, MYLK, PSMD10, DDX42, CYRIB, SCD, RSU1, CLTA, CCDC51, MPV17, AGL, RBM12, TTC4, RPS24, SSR1, SNX3, NOB1, GRWD1, XRCC1, KPNA3, TCOF1, ELOC, EIF4A2, DOCK7, PON2, CAPN1, GFM1, PMVK, NDUFA8, LMAN2, DHX16, NANS, ARFGAP2, RPA3, FUBP3, JAGN1, PICALM, PPP6R3, GNL1, ASPH, TMEM33, RFC2, POR, SF3A3, ELOB, CAPZB, PAPSS1, HK2, DSTN, SEC23B, TSFM, PREB, DNAJC2, PRRC2A, ATP6V1E1, MRPS25, MPST, ARL2, GRPEL1, POP1, XPO1, NT5DC2, ESYT1, DRG1, IDH3G, FASTKD4, DCPH1, EMD, MRPS28, XPNPEP1, ATP5ME, NUP153, WDR18, KYAT3, EPB41L2, YARS2, ATAD3B, AP1G1, TOMM5, ATG3, SRPRA, MRPL17, PAPSS2, ERP29, PPP6C, TRIM4, CPSF3, ENAH, RBM26, LYPLA2
Column: pcbi.1007578.s006.xlsx-direct-Gene_names
Caption: Mass-spec data for the MST2 kinase assay (an xlsx file; c.f. https://doi.org/10.6084/m9.figshare.12200675.v1).(XLSX)  Click here for additional data file

Genes (546): SEC63, SUPT16H, NSF, EIF5B, EIF5, SRP68, CUL1, MSH6, LUC7L3, RAB21, RPS5, RPS27L, NDUFA9, RCN2, ANXA5, STXBP3, HAT1, MDH2, BZW1, ACIN1, KIF5B, NDUFA10, VRK1, CNDP2, NSUN2, CLUH, HK2, NMT1, MTCH1, TCEA1, EMC2, MRPL50, KYAT3, RPL37A, TXLNA, SMCHD1, LARS1, EDC3, SRPRB, USP10, CKAP5, ASNS, UBR4, DDX46, DDB1, ELAVL1, PFAS, C8orf33, RNH1, ACBD3, TIMM44, PC, EIF3A, TIMM17A, HK1, PPP2R2A, NAA25, RNPEP, DNAAF5, PHAX, SYAP1, CSRP2, ELP1, TRIM33, RPS4X, CTPS1, HUWE1, USP14, GOT2, PRPS2, OGT, ZW10, SEC23A, FAF1, PAPSS2, MCTS1, YY1, AIP, RBBP4, UBXN1, MYH10, IDI1, DIS3, STT3A, IPO9, SEC31A, SNRPA1, COPA, IPO8, AIFM1, RPL4, POLD1, PREP, ARL1, RIOK1, MAP4, GLS2, IMMT, CCDC47, PAFAH1B3, PRRC2A, SRP14, EIF3M, NEK9, ACTR3, SLC25A24, DBNL, RPL35A, TXLNG, NCBP1, GEMIN7, RBM42, CARNMT1, SNX1, AAAS, SNX3, RPL35, USP7, TECR, CAPN2, CCDC6, EIF2B1, ARFGAP2, RPL32, PDCD2L, USO1, LRWD1, SF3B1, KCTD12, GMPPB, CA2, MRPS34, RPL38, PGM3, NUP210, PSME3IP1, PSMB2, CALD1, VPS4B, TSR1, SCFD1, GTPBP1, CCNT1, RPS11, QKI, XPO6, SDHB, AK2, NAE1, SEC23B, NUP93, AP1G1, NT5DC1, CCAR1, AGK, HS2ST1, MED1, RFC4, SRSF1, MTHFD2, TRIM25, INTS3, FARSA, RPL10, IDE, MRPS9, NDUFV1, TTC4, SF3B2, IRF2BP1, SUCLG1, COX6C, ARMCX3, GNL3, RPL15, NIPSNAP1, FANCI, SF3B6, PDE12, COPS2, RPL28, XPNPEP1, ABCF2, COPS5, CSDE1, RPS3A, ELAC2, UGDH, SRP72, SLC25A1, GSPT1, PPID, SND1, RCC1, SSR1, AIMP2, ADSL, PFN2, TUBB3, MCM2, SF3A3, DAP3, PPP6R3, ARCN1, FLNB, LIG3, EIF4E2, RPS17, GRWD1, RPS29, SEC61B, MAGED2, SEC22B, HNRNPU, SNX5, RPS25, EMC1, NAA15, IDH3G, HSD17B12, VAMP7, NDUFA13, NUP153, DCPH1, LARS2, CSNK2A2, COA3, SMC1A, MLF2, SMC2, MCM5, MRPL19, MRPS6, POLDIP2, ACTR2, ALDH18A1, CPOX, PRIM2, ABCE1, VIM, LANCL1, NIBAN2, GANAB, THRAP3, SMC3, LYPLA2, RPL21, PGAM5, OXSR1, DDX21, MYH9, RPL23, BCLAF1, MRPL47, CDC5L, HADHA, RPL24, STAU1, TOLLIP, FLNA, WDR1, CAD, ATP5PB, CYP51A1, PPP1R10, MAPRE2, SACM1L, PSMA1, SNTB2, AP2B1, FASN, DIAPH1, SRRM2, MSH2, SNRNP200, RTCB, ETF1, GDI1, DHX30, EPRS1, RFC2, NDUFB3, KARS1, BAG5, THOC5, FSCN1, AFDN, SFXN1, MAT2B, TRMT1L, GINS3, AIMP1, DDX5, RDH14, U2AF1, ATAD1, DEK, RTRAF, EIF2S2, HDHD5, DCTN1, DDX50, PSMD11, TOMM34, PGAM1, CNN3, SLC25A13, IGF2BP2, SLK, WDR82, MRPL21, RPS7, ILK, DPM1, UQCRC1, DARS2, MRPS5, CTCF, PFDN2, IDH2, HLTF, PACSIN2, UBE2M, LYAR, PSMD10, CPSF3, PAPSS1, TBL2, GNL1, RPRD1A, GULP1, KATNAL2, RPL3, HADHB, NPEPPS, PSMF1, SBDS, CCT3, LRRC40, TPI1, WDR26, MRPS31, PTPN11, AKR1A1, RPL36, XRN2, RPL34, ABCF1, MPV17, POLR2E, PPP2R1B, RBM25, IMPDH1, PICALM, ZPR1, LONP1, DENR, RPL27A, PMVK, IGF2BP1, IDH1, UQCR10, TMED5, CDK5, CHD1L, FAR1, CPSF7, NDUFS7, SPCS2, RPS9, RPS23, DDX17, XPO5, TOMM70, TOR1AIP2, DKC1, MRPS23, SMC4, DHFR, STK3, PARP1, NCAPG, LRRC47, HNRNPM, PREB, HAX1, ATXN2L, POLR2C, PHF5A, RPS8, DNAJC2, ZC3H15, DNM2, TAF15, PPIB, VARS1, RRP15, PSMC6, CNOT1, EXOC2, CDC73, SSRP1, RPS27, MAPRE1, NTMT1, TMPO, NAPA, LARP1, EIF4G1, NUBP2, EIF2B2, RPL19, MIF, IRS4, DYNC1H1, UBR2, NDUFAF4, LYPLA1, MRPS27, FMR1, PRPF8, ALDH16A1, MCM3, RPL12, PFKM, ACO1, ADH5, NIPSNAP2, QRICH1, FERMT2, MRTO4, AK4, ATAD3A, LBR, CKAP4, PSMA3, GAPVD1, SASS6, SRP9, DNM1L, PPIH, FOXK1, HDLBP, EMD, DRG1, AP3M1, ATP6V1H, ATP5MG, TBC1D4, TMCO1, PGP, TIMM23, ACOT7, GTF2I, MATR3, AGPS, SRRT, FARSB, TKT, PDCD6, ALDH1L2, PTGES3, RAC3, PYCR2, ASPH, DDX39A, POLR1A, USP19, NDUFS2, ATP5PO, SPTAN1, NCAPH, RPL7A, ASCC1, DNAJB13, CMPK1, THOC2, PTCD3, MED4, EPB41L2, DARS1, PRPF40A, PRMT3, SORD, RPL14, BZW2, TUFM, SPTBN1, COPZ1, TRIP13, SNAPIN, CD2BP2, EIF3F, UMPS, EIF3K, MTA2, VPS29, RO60, MCM4, MPHOSPH6, IQGAP1, DDX20, LTA4H, IFT27, CDK4, UQCRC2, EFTUD2, DDX1, EIF3E, RPL13, BLVRA, IDH3B, CTBP1, UBE4A, CLPP, RFC1, ECI1, RPL18, RPL6, MAP2K2, PGD, GCN1, NLE1, MRPL2, FHL1, TFCP2, RPL11, MAZ, ATP6V1G1, RPS6, ABI1, ARPC2, PRPF19, UBA5, ACLY, NCAPD2, HSDL2, NDRG3, RPL7, IGF2BP3, AARS2, TTLL12, NKRF, PDIA4, STT3B, PARK7
Column: pcbi.1007578.s006.xlsx-indirect-Gene_names
Caption: Mass-spec data for the MST2 kinase assay (an xlsx file; c.f. https://doi.org/10.6084/m9.figshare.12200675.v1).(XLSX)  Click here for additional data file

Genes (762): HSPA9, HNRNPD, RPL7, SMARCE1, YBX1, HRNR, YWHAZ, SYPL1, SRM, SEC31A, XRCC6, PSMD4, RPS24, HPRT1, HMGB1, OTUB1, CTCFL, FDPS, RPL12, ZNF768, ABCF1, PGRMC1, RPL37, SAE1, QNG1, CARM1, PDIA3, NPM1, YARS1, GNL3, ELAVL1, RPL18A, SNX2, PDCD6IP, PPP2R5D, IRF2BP2, SLC25A11, DNAJC7, FAU, RAB5C, SF3B2, DLD, U2AF2, PNN, PSMD9, NSF, FAM8A1, RUVBL1, ZC3HAV1, CCT5, EIF2A, ANXA11, DIS3, KARS1, CDC5L, PRDX4, EIF3G, CLASP2, COX4I1, NAA10, RAB2A, RPL37A, EPS15L1, WASF2, MAGED2, PRDX1, PRKDC, CACYBP, PSMD13, ECHS1, SNRPD1, IARS1, RPS25, ANXA5, IPO7, VARS1, NPEPPS, YWHAE, DNAH17, SRSF11, NTPCR, DERA, MTPN, SUMO2, RPL36, DCAKD, RPS28, LDHB, IPO9, EIF4H, RAD50, SLC1A5, PC, PPAT, TPT1, ATXN10, MRPL1, HSP90B1, EXOSC3, PHGDH, EIF4G2, RPL29, PDHA1, CUL4B, PFN1, SMC3, RPS15A, ARL6IP4, MYH10, ATP5ME, H1-3, CCT2, MRPL17, SLC12A2, IFT27, RPS20, AIFM1, PELP1, MED15, EIF3D, APRT, CCAR2, SRPRB, NSDHL, LRRC47, PHB1, RPS21, EIF2S2, NARS1, KHSRP, MT-CO2, H1-4, KRT2, FUBP1, TRMT112, BAG2, RPL10A, HNRNPF, RPN2, PUM1, XRCC5, LARS1, GCG, KRT10, PARP1, CDK2, RPL24, SBDS, SPCS2, PRPF6, H1-10, SF3B4, MTDH, GIGYF2, DEK, DLST, UMPS, TARDBP, RPS27L, CCT6A, PRPS2, UQCRC2, MCM6, MYL6, SLC7A1, RNPEP, HDLBP, VCP, CS, MRE11, BRIX1, MCM4, RBM12, RPL13, RPS16, ACAA2, LZTFL1, AP3B1, ACP1, HYOU1, RPL18, FEN1, SNRPC, RPL34, RNF214, EBNA1BP2, NSUN2, SHROOM3, DARS1, TKT, API5, RBM39, MRPS18B, ADSL, CKAP4, PCNA, MRPL19, NTMT1, UBAP2L, IQGAP1, MRPS23, CCDC191, TSLIG3B, DDX5, VDAC1, HSP90AA1, MRPL49, CLTA, RAVER1, PCCA, AMOT, EPS15, SFPQ, PSMD6, RPS11, RELA, FLNA, ANP32E, SNRPE, HNRNPA0, RPSA, STOML2, DHX9, PNISR, TIMM50, NAA15, DSP, RPS13, HNRNPA3, PRDX2, WDR18, TUBB3, PRPF40A, CCT8, PMVK, SYNCRIP, YTHDF3, TPI1, BLVRA, RPL23, TP53RK, SEC61B, PPIA, KRT8, HAX1, EIF4G1, U2AF1, SUCLA2, PSMC5, DLAT, WDR26, CAPRIN1, ILF2, GRHPR, PSMD11, MYH9, PDCD10, HDGFL2, CFL1, EIF3M, PACSIN1, GSTP1, NCAPD2, SLC25A24, CKAP5, GCN1, FARSB, LUC7L3, SLC3A2, RPS23, STRAP, SNRNP200, SLIRP, IDH3B, DYNC1H1, DNAJB11, COPB2, IMPDH2, ATP1A1, PSMC1, RAB7A, TARS1, RPL27A, TFAM, RPL23A, KPNA2, PDIA6, TUFM, MDH1, RPS5, SF3A2, CALU, RPL38, EIF3L, ATP6V1A, MRPL12, CAND1, UQCRC1, HNRNPAB, FKBP4, MCM2, ATP6V1G1, SNX1, RPL9, APOA1, MRPS31, SCAMP1, COX5A, RPS17, YTHDF2, ABCF2, PSMC4, CYC1, GTF2I, RPL4, ATP5PD, SSR4, ATP5PB, EEF1D, XRN2, CLTC, COPZ1, PFN2, SLC16A1, SLC4A7, SRSF1, SLC25A5, HUWE1, ENAH, RPL8, YY1, GLA, HTATSF1, RAB14, SSBP1, HSPA6, RCN2, NUTF2, RPS8, GPR179, CYB5R3, PSMD7, AHSA1, CTNND1, ETFA, RPS29, TBL2, SMC2, TAF4B, ALDH9A1, G3BP2, C1QBP, HCFC1, SNRPD3, IGF2BP2, FUS, RPS2, MAPK1IP1L, RACK1, EIF3H, HADHB, MTA2, MPST, SF3A1, TRIM28, SNRPD2, TUBB, TIMP4, COPA, PSMD14, RPL27, UBE2M, SFXN1, UBA2, RPS3, SSB, CAPN2, COPG1, DDX46, ANXA7, SDHA, RPL30, EWSR1, DPF2, KPRP, SFXN3, KRT5, KPNB1, SLC35F6, TSLIG3A, MYH14, ATP5PO, CTTN, ENO1, CNDP2, TIMM44, RPS14, ATP5IF1, RUVBL2, SUGT1, SNRPF, EEF1G, NMT1, OXSR1, TXN, CSE1L, RPL15, RAN, GALK1, DCTN2, RPL28, SART3, MRPS9, HNRNPK, ARFGAP2, ZNF865, NIPSNAP1, SUPT16H, VAT1, DIAPH1, ATIC, CPSF6, SND1, PDHX, CAPZA1, RPA1, SERBP1, PLS3, AP2B1, RPN1, ARHGDIA, RCC1, DDOST, MMGT1, RPL35, EIF3E, EIF4A3, FUBP3, IDH2, RPS6, NONO, PKM, EIF3I, TAGLN2, HNRNPU, PSMC6, ART4, PCCB, TXNDC5, SNRPA1, HNRNPM, PLIN3, RPS3A, RANGAP1, SLC25A3, PYGL, AGPS, SRI, CBS, TRAP1, RPLP2, RPL22, OTUD6B, MSH6, AIMP1, MCCC2, CHD1L, SRSF7, PABPN1, DYNC1LI1, P4HB, MIF, SMC4, ENO2, YBX3, PRTFDC1, PSMD12, RFC4, RTCB, CSDE1, ALB, RPL11, SETDB1, EIF5, RPL6, GART, PTBP1, RPL7A, RPL14, RPL35A, PCBP2, STAU1, RPS19, CA2, RPS7, UPF1, SCAMP3, G6PD, CLIC1, CANX, DYNC1I2, AHNAK, NUCLEOLIN, PABPC4, ACTN4, SSRP1, RPS27, ARF5, DDX17, ALDH18A1, FAF2, EEF2, DAP3, VIM, MTHFD2, IGF2BP1, USP10, FMR1, SERPINH1, LYAR, KIF5B, PHB2, EPRS1, ALDOA, DNAJA1, ARCN1, CAP1, GANAB, LRPPRC, NDUFS3, EBP, MCM7, PSPC1, ALDH1B1, SRSF2, HSPA1L, BZW1, RPS15, GAPDH, ASNS, EIF3B, SUCLG2, PSMD3, ATP5F1C, HGS, PA2G4, ETFB, SPTBN5, PUF60, DNAJA2, SRSF3, HSPA8, PRKCSH, ACLY, SMARCC1, MCCC1, YWHAQ, RPL26, LRRC59, SRP54, RANBP1, EIF3F, DKC1, FARSA, RPL26L1, ATG3, VPS35, EIF3J, ARL3, RPS18, RARS1, ACAD9, RPL21, MRPS14, EIF5B, NASP, TGM2, KRT9, IGF2BP3, VDAC2, CAD, RCN1, IMMT, SRP68, COPS4, CKB, GSTK1, MAP4, HSPD1, ZRANB2, ZNF236, LARP1, SF3B1, LDHA, NCAPH, CLPP, RO60, NDUFS2, MSH2, ADRM1, SF3A3, CDC37, ATP5MG, HNRNPR, POLR1C, BCAP31, TALDO1, ATP6V1E1, USO1, NAMPT, CCT4, SF1, ATP1B3, TSFM, AASDHPPT, DDX1, MTHFD1, ACADM, PRPF19, ALDH7A1, HNRNPH1, HADHA, DNM1L, EIF2S1, TYMS, MRPS22, PSMD8, RBBP4, OLA1, NDUFS1, RPS9, PDCD4, ERH, TFG, MRPS25, KRT16, NCOR2, EIF4B, RPL3, MT-ATP6, ILF3, FASN, SRRM2, UBTF, DNAJC9, NHLRC2, HSPB1, RNPS1, HNRNPUL1, IARS2, HSP90AB1, KIFAP3, CASP14, MALRD1, OAT, DHX15, DHFR, SCFD1, GET4, IDH1, BSG, SRRT, RPA2, LUC7L2, TIMM13, RPL31, TXNDC12, CPSF7, GRWD1, HNRNPA2B1, NNT, CHTOP, ATP5F1A, LBR, SURF4, PRPF8, NUP54, RPL19, DSG1, TMED10, SHMT2, MCM5, PPP2R1A, STAM, HSPH1, DHX30, COX6C, ALDH2, HSPA5, CCT7, TCERG1, PTCD3, NELFE, PSMC3, EIF3A, GAP43, PDIA4, RAB1A, ATP5F1B, MCM3, RPL32, PSMD2, UBA1, HEXB, ZNF880, TCP1, TSR1, H1-2, CCT3, DSC1, FHL1, SBSN, PDHB, PAICS, PTGES3, TMPO, MTHFD1L, RUNX1T1, TLN1, PCBP1, PSMC2, SEC22B, SPC24, EEF1B2, KHDRBS1, KRT6B, BZW2, SMC1A, NOLC1, MAT2A, H4C1, RPS12, WDR1, RNH1, EML4, NUDT21, AARS1, G3BP1, RPL10, EFTUD2, HNRNPC, KRT1, SF3B3, RPL5, TOMM70, RTRAF, KLC1, LETM1, SNX5, ACAT1, IDH3A, APOA2, HNRNPL, LMAN1, ATP5MK, YWHAH, SRP72, ATXN2L, C19orf84, MRPS7, PRPF4, RAB5A
Column: pcbi.1007578.s005.xlsx-raw_data-Gene_names
Caption: Mass-spec data for the PKA kinase assay (an xlsx file; c.f. https://figshare.com/articles/Mass_spec_data_PKA/12200681).(XLSX)  Click here for additional data file

Genes (749): RPL4, SNRPE, RPS7, ALDH9A1, ECHS1, ANXA7, SAE1, NAA10, EIF5B, TIMM13, PA2G4, LDHB, SFPQ, CAPZA1, ILF2, CSDE1, MSH6, H1-3, SF3B4, MIF, ALDH7A1, SSRP1, VARS1, ABCF2, TIMM50, HSP90B1, UBA1, EIF4H, PDHB, COPS4, SLC25A3, NSF, RTRAF, SNRPF, RUVBL1, TSLIG3A, XRCC6, RCN2, CTTN, SNX1, SNRNP200, HSP90AB1, CAPN2, RACK1, KPNB1, MALRD1, GTF2I, HSPA8, RPN2, ASNS, COX5A, PPP2R1A, SBDS, RPL22, ATP6V1A, ENO2, EIF3B, EIF4B, KPNA2, EFTUD2, PRTFDC1, ACLY, RPS20, UBE2M, TFAM, RPL12, LMAN1, ZRANB2, ALDH2, NDUFS3, NHLRC2, RPL24, OXSR1, SMC3, UPF1, SF3A2, DERA, SRP68, MRPL49, HSPA9, H1-10, SRPRB, HADHA, TFG, RPS23, DDX1, SCAMP3, RNPS1, PSPC1, RPS14, IPO9, DIS3, PHB1, PRDX1, HMGB1, AMOT, VAT1, HSPA1L, RPL26L1, MCCC2, PGRMC1, GART, RPL29, SLC16A1, EIF2S2, ATP5MG, KPRP, RPA1, BZW1, HPRT1, RPS15A, EPRS1, RPL10, CBS, NPM1, G3BP2, EIF3J, H1-4, MRPS18B, ATP5ME, RPS27L, HNRNPR, SRM, RPL3, DNAJC9, HNRNPD, VDAC1, ATP6V1G1, MRE11, ATP5F1A, EIF5, PTGES3, EIF3H, KRT6B, PSMD12, ACAA2, AHSA1, CHD1L, PC, IMPDH2, RFC4, SBSN, SART3, ACTN4, OTUD6B, GPR179, GIGYF2, ANP32E, RCC1, TARS1, SPC24, DCTN2, CLTA, OLA1, RPS12, CAPRIN1, SHROOM3, HNRNPM, PRPF4, SETDB1, PSMD13, DARS1, PTCD3, EEF2, SRSF2, WDR1, APOA1, UBAP2L, HNRNPA0, PPAT, SMC2, ATP1B3, DNAJC7, TSFM, CFL1, AGPS, ALDOA, NTPCR, ABCF1, SFXN1, ADSL, ARL6IP4, CUL4B, ILF3, RPL7A, ENO1, SLC35F6, ZNF865, RCN1, RANGAP1, RPA2, RPL19, RPS25, PRDX4, MAGED2, RUVBL2, U2AF2, DSC1, LUC7L3, RPS6, DDX5, HDLBP, TMPO, FASN, DYNC1H1, SUPT16H, CAD, HGS, PSMC2, RNPEP, NCOR2, SEC61B, SUCLG2, PRPS2, RANBP1, HSPB1, ARCN1, FDPS, PSMD8, RPL5, SF3B3, RPS29, KLC1, RPL37, ARL3, SND1, GET4, LZTFL1, DLAT, PSMD11, MDH1, ZNF768, ACAD9, COPG1, RPL6, PDCD6IP, SRRM2, RAB7A, PCCA, PRPF6, EIF4G2, HYOU1, KARS1, HNRNPL, VCP, TRAP1, RPL34, CASP14, LBR, PCNA, SMC1A, H4C1, SLC4A7, PSMD7, RPS19, CTNND1, UQCRC1, SLC25A5, VIM, HSPH1, EIF4G1, PSMD3, LETM1, PSMC5, TOMM70, MRPL17, TP53RK, PRDX2, SYPL1, API5, TRMT112, RPL15, MYH14, SHMT2, RPL31, MCM3, HNRNPH1, VDAC2, YWHAZ, KHSRP, TARDBP, SSR4, COX6C, PNN, NMT1, FARSA, MSH2, IGF2BP2, YTHDF3, GALK1, FUBP1, PDIA4, PABPC4, TSR1, PDIA6, RPS17, HADHB, RPSA, ATG3, SLC7A1, GAPDH, SLC25A24, IDH1, CNDP2, CPSF6, PABPN1, SPCS2, ANXA5, MTPN, RPL10A, MRPL19, NNT, CKAP4, TUFM, GNL3, TCERG1, TLN1, SNRPD3, VPS35, CAND1, SF3B1, BSG, EIF3F, DDOST, RPL35, CKAP5, TPI1, MYH10, RPL26, NELFE, CLTC, ZNF236, RPS2, PSMC4, SUCLA2, BZW2, XRCC5, TPT1, MAT2A, SERPINH1, DCAKD, GRWD1, DKC1, RPS3, RPS3A, PHGDH, AASDHPPT, DHX30, AIMP1, ATP1A1, TXNDC5, DHX9, FAM8A1, NCAPH, FUBP3, DNAJB11, YWHAQ, MRPS22, MT-ATP6, LDHA, PTBP1, FMR1, NCAPD2, MRPS14, SRSF3, SUGT1, TGM2, AARS1, PCBP2, PACSIN1, FEN1, AP2B1, PPP2R5D, ALDH18A1, SCFD1, YWHAE, YY1, MTHFD2, PKM, CKB, CDC5L, MRPS7, HCFC1, SSB, PRKDC, RPS11, RAN, EIF3A, PSMD4, HTATSF1, HSP90AA1, PDCD4, PFN2, TKT, RPS21, EIF3M, RELA, UBA2, RPL23A, PCBP1, CARM1, DEK, EPS15, ATXN10, RPL18, MCM2, DAP3, MTHFD1, PRPF8, ADRM1, LUC7L2, SF3A3, PARP1, FUS, SLC25A11, PSMD6, RAB5A, CCT4, ATIC, QNG1, CALU, RPS24, ART4, CPSF7, WDR26, NDUFS1, ACP1, MRPL12, DSP, XRN2, TUBB3, SRI, TXNDC12, LARS1, HSPA6, LARP1, DIAPH1, TALDO1, MRPS9, RPL14, MT-CO2, PRPF40A, U2AF1, SLC12A2, CLIC1, YTHDF2, ATXN2L, RPL9, CYB5R3, NIPSNAP1, USO1, SEC31A, STAU1, RPS5, RARS1, TXN, RAB5C, EPS15L1, BCAP31, FARSB, TYMS, RPL18A, TAF4B, TCP1, RPL11, PUF60, ELAVL1, G3BP1, DSG1, EWSR1, POLR1C, TBL2, RAB14, CCT3, EXOSC3, UBTF, CCT5, RPL27A, YBX3, DHX15, CANX, RPL36, SNRPC, ATP5F1B, CCAR2, RTCB, ERH, LYAR, MRPS23, MRPS31, RPL38, EIF4A3, MCM7, STRAP, CA2, SNRPA1, ETFB, SRRT, PAICS, TIMM44, DPF2, PHB2, ANXA11, SUMO2, IRF2BP2, HEXB, EIF3E, GSTP1, PSMD14, GAP43, ZNF880, EIF3G, PSMC6, BLVRA, RPL30, RPL37A, MTHFD1L, ALDH1B1, FLNA, EEF1B2, UQCRC2, USP10, HDGFL2, TSLIG3B, ATP6V1E1, MED15, SRSF1, PDHA1, H1-2, ATP5PO, RPL32, MCM6, COPB2, PLS3, DLD, SNX2, KIFAP3, MTA2, HNRNPF, STOML2, RPN1, TAGLN2, EBNA1BP2, SNRPD2, COX4I1, NSDHL, DLST, HSPD1, PSMD2, NOLC1, HNRNPAB, MMGT1, RPL7, CCT6A, LRPPRC, DNM1L, RPS8, PSMC3, LRRC59, DNAH17, SNRPD1, IMMT, KHDRBS1, HNRNPK, SSBP1, OAT, RO60, TRIM28, MTDH, SNX5, SMARCC1, PYGL, AP3B1, MRPS25, EEF1D, MAPK1IP1L, NUP54, PSMD9, STAM, CLASP2, RPL27, G6PD, CCT7, RPL8, WDR18, SLC3A2, SCAMP1, SMC4, COPZ1, SYNCRIP, UMPS, NPEPPS, FHL1, HNRNPU, DYNC1I2, CCT8, GRHPR, RAD50, SF3A1, EIF2S1, GLA, MRPL1, IFT27, PRPF19, DDX46, LRRC47, MCM4, DNAJA2, SURF4, APRT, IDH3A, PDHX, APOA2, C1QBP, BAG2, ARFGAP2, GSTK1, FKBP4, NSUN2, HSPA5, ACAT1, PNISR, BRIX1, NDUFS2, CS, GCG, ATP5IF1, RBM39, EIF3L, ARHGDIA, YBX1, HNRNPA2B1, PLIN3, ACADM, MYH9, C19orf84, CCDC191, ATP5MK, ATP5PB, PUM1, ETFA, SDHA, EML4, DNAJA1, SFXN3, EIF3I, RPL28, MCM5, RPL35A, COPA, RPS15, ARF5, RPL21, RPL23, SEC22B, EEF1G, ZC3HAV1, PRKCSH, CTCFL, FAU, NASP, SF3B2, RPS28, SLC1A5, MCCC1, CDK2, AHNAK, IGF2BP3, P4HB, RPS27, RAB1A, NAA15, CCT2, SRSF7, NUTF2, RBBP4, CHTOP, IARS2, IPO7, HNRNPA3, RNF214, SRP54, RPS18, SRP72, MPST, RUNX1T1, CAP1, RBM12, TMED10, PSMC1, GCN1, IQGAP1, YARS1, CACYBP, RPS13, ATP5PD, RNH1, CSE1L, DDX17, KIF5B, PDIA3, RPS16, SMARCE1, PMVK, MAP4, HAX1, GANAB, FAF2, SLIRP, RPL13, EIF3D, NUCLEOLIN, IARS1, IDH3B, NTMT1, RAB2A, HNRNPC, PDCD10, RAVER1, PCCB, CDC37, ATP5F1C, PELP1, DHFR, NONO, SERBP1, WASF2, HNRNPUL1, ENAH, IDH2, MYL6, HUWE1, OTUB1, RPS9, NAMPT, CYC1, PPIA, TIMP4, AIFM1, YWHAH, SRSF11, EBP, NUDT21, SPTBN5, RPLP2, SF1, CLPP, DYNC1LI1, EIF2A
Column: pcbi.1007578.s005.xlsx-cleaned_data-Gene_names; pcbi.1007578.s005.xlsx-On-bead_digestio-Gene_names; pcbi.1007578.s005.xlsx-On-bead_FSBA_PKA_2_filtered-Gene_names; pcbi.1007578.s005.xlsx-SDS_elution-Gene_names; pcbi.1007578.s005.xlsx-SDS_FSBA_PKA_2_with_filtering-Gene_names
Caption: Mass-spec data for the PKA kinase assay (an xlsx file; c.f. https://figshare.com/articles/Mass_spec_data_PKA/12200681).(XLSX)  Click here for additional data file

Paper: PMC7738173 (part 2 of 2)
